Paper: PMC8185368
Gene lists read by software from the paper's tables and supplementary files (Rummagene). Names were converted to human gene symbols, whatever the organism studied; row order is not kept.

Column: CJP2-7-375-s001.docx-0-EGFR
Caption: and selected introns (Burning Rock Biotech Ltd, Guangzhou, PR China; see supplementary material, Table **S1**)  Table S1. Gene list of DNA hybridization capture‐based NGS Table S2. Gene list of the PANO‐Seq  Click here for additional data file
Genes (8): AXL BRCA1 ARAF ATM APC BCL2L11 AKT1 AR

Column: CJP2-7-375-s001.docx-0-ALK
Genes (8): CDKN2A CTNNB1 CCND1 CYP2D6 BRCA2 CDK4 CD74 CDK6

Column: CJP2-7-375-s001.docx-0-KRAS
Genes (7): DPYD FGF4 ERBB3 FGF19 FGF3 ERBB4 ESR1

Column: CJP2-7-375-s001.docx-0-BRAF
Genes (8): FGFR1 HRAS IGF1R IDH2 IDH1 FGFR3 FGFR2 FLT3

Column: CJP2-7-375-s001.docx-0-MET
Genes (7): KDR JAK1 KIT MTOR MAP2K1 MYC JAK2

Column: CJP2-7-375-s001.docx-0-RET
Genes (7): NF1 NRAS NTRK3 NTRK2 NTRK1 NOTCH1 NRG1

Column: CJP2-7-375-s001.docx-0-ROS1
Genes (7): RB1 PTCH1 SMAD4 PDGFRA RAF1 PIK3CA PTEN

Column: CJP2-7-375-s001.docx-0-ERBB2
Genes (7): TSC1 UGT1A1 TSC2 TP53 STK11 TOP2A SMO

Column: CJP2-7-375-s001.docx-1-Gene
Genes (22): EGFR NTRK2 ROS1 FGR FGFR2 NTRK3 NTRK1 NRAS FGFR1 MET BRAF ERBB2 TERT PIK3CA RET FGFR3 ETV6 ESR1 ALK NRG1 AKT1 KRAS
